Paper: PMC13378135
Source: Rummagene, which extracts columns of genes from supplementary tables. Genes are given as human symbols even where the study used another organism, and not in the table's order.

Column: mmc2.xlsx-ST1-Unnamed_1
Genes (255): AARS1, AARS2, ACHE, ADRA2A, AGBL5, AKAP5, ALAD, APC, APOL2, ARHGEF17, ARMCX6, ARPP19, ARPP21, ATG13, B3GNT9, B4GALT2, BAIAP3, BRD8, CALCOCO1, CALY, CAMK1G, CASC3, CBX7, CCDC92, CDC37, CDIP1, CDKL5, CHP1, CIZ1, CLCN6, CLU, CMTM4, CNPPD1, CNPY3, COMMD4, CPSF1, CPSF7, CRTAP, CRTC1, CRYAB, CSTB, CTC1, CTSD, CTSZ, CX3CL1, CXCL14, CYB561, CYCS, CYP46A1, CZIB, DCAF7, DDX23, DDX28, DKK3, DNAJA3, DPF2, DPP7, DUSP1, DUT, DYRK2, ECM1, EFHD2, ENC1, ENDOD1, EPB41L1, ESYT1, EXOSC6, EZH1, FAAH, FAHD2B, FAIM2, FAM171B, FAT1, FHL1, FLYWCH1, FN3K, FXR2, G6PC3, G6PD, GAA, GFAP, GFOD1, GLMP, GNPTAB, GPI, GPKOW, GPR150, GPR17, GPR26, GPX3, GRIN2B, H2AC20, H4C14, H4C15, HARS1, HDHD3, HINFP, HIVEP2, HMCES, HPS1, HSF4, HSPB8, ILDR2, IMPDH2, IRF3, ISCU, ISLR, ITPKB, ITPRID2, JADE2, JCAD, KCNAB2, KCNS1, KCNV1, KIAA0930, KIF21B, KIF5C, KLHDC9, KLHL21, L3MBTL2, LCMT2, LRRC10B, LSS, LTBP3, MAN2A2, MBLAC1, MDN1, MECP2, MED12, MLXIP, MMD, MPHOSPH8, MRNIP, MRPL40, MRPL9, MTPN, MYBBP1A, NAT10, NCKIPSD, NEK9, NFASC, NOL3, NPTX1, NPTXR, NRBP1, NRIP2, NT5C1A, NXF1, OGDHL, OLFM1, PABPC1L2A, PABPC1L2B, PARP3, PCBD1, PCYT2, PDE1B, PDE4A, PDPK1, PDXK, PELI3, PEX26, PFKP, PI4KB, PISD, PLEKHB1, PLPP5, PLPPR4, PNMA3, PNMA6F, PPP1R3E, PRELP, PRKCB, PRPF19, PTK2B, PTPN5, PYGB, QDPR, R3HDM1, RAB11FIP4, RABL2A, RASGRF1, RND2, RNF114, RNPS1, RTL8B, SAMD14, SCN3B, SEC24C, SERPINE2, SGSH, SH2D5, SHARPIN, SLC1A2, SLC25A28, SLC27A3, SMARCA2, SMCR8, SMIM43, SMYD5, SNF8, SNX12, SOX4, SQSTM1, SRPRA, SSH1, SSH3, SSTR1, SSTR3, STAC2, STUM, SUPT6H, SUPT7L, SVIP, SYMPK, SYNGAP1, SYNM, TALDO1, TARS2, TBC1D13, TCEAL6, TECR, TINF2, TMCC2, TMEM150A, TMEM214, TMEM25, TMEM8B, TPP1, TPPP3, TRIB2, TSC1, TSR2, TTL, UAP1L1, UBXN10, UNC119B, UNG, UPP1, URGCP, UROD, USP20, USP51, VAMP1, VARS1, VAT1, VPS11, VPS18, WBP2, WDR46, WFS1, WSB2, YPEL4, ZBTB18, ZBTB4, ZNF319
